Source: Rummagene, which extracts columns of genes from supplementary tables. Genes are given as human symbols even where the study used another organism, and not in the table's order.

Genes (7): ALCAM, CD44, ERBB2, ITGA5, NT5E, SLC4A11, TJP1
Column: bioengineering-12-01162.nxml-Table_5-Marker

Genes (5): E2F2, SIRT1, SOX2, TJP1, YBX3
Column: bioengineering-12-01162.nxml-Table_6-Targets

Paper: PMC12649452
